Paper: PMC10970634
Source: Rummagene, which extracts columns of genes from supplementary tables. Genes are given as human symbols even where the study used another organism, and not in the table's order.

Column: ijms-25-03518.nxml-Table_1-FCM
Genes (12): CD14 CD19 CD2 CD4 CD5 CD7 CD8A FUT4 NCAM1 PTPRC SPN TNFRSF8

Column: ijms-25-03518.nxml-Table_1-Unnamed_4
Genes (10): ACVRL1 CD2 CD4 CD5 CD7 CD8A FUT4 PAX5 TIA1 TNFRSF8
